Gene lists read by software from the paper's tables and supplementary files (Rummagene). Names were converted to human gene symbols, whatever the organism studied; row order is not kept.

Genes (51): BCL2, BCL3, BTN3A1, CARD11, CASP3, CCR7, CD247, CD274, CD28, DPP4, DUSP3, ELF1, FYB1, HLX, ICOS, IL12RB1, IL27RA, IRF4, LCK, LEF1, LGALS3, LGALS8, NCKAP1L, NCOR2, PAK2, PAK3, PDCD1LG2, PDK1, PIK3CD, PIK3R1, PLCG1, PLCG2, PPP2R5C, PTGER4, PTPRJ, RAC1, RC3H1, RORA, RPS6, SKAP1, SPNS2, SRC, TESPA1, TGFB2, THEMIS, TMIGD2, TNFSF13B, TRAT1, TXK, UBA52, VAV1
Column: pone.0142682.s004.docx-0-Symbol
Caption: up- or down-regulated in at least 3 out of 5 of the analyzed subtypes (**S1 Table**)  Genes significantly up- or down-regulated in at least 3/5 of T-cell lymphoma subtypes.(DOCX)  Click here for additional data file

Genes (211): ADA, AHR, AKT1, ATP7A, BATF, BAX, BCL10, BCL2, BCL2A1, BCL2L11, BCL3, BCL6, BMX, BTK, BTLA, BTN3A1, BTNL2, CACNA1F, CACNB3, CACNB4, CARD11, CARMIL2, CASP3, CAV1, CBLB, CCNB2, CCR2, CCR7, CD24, CD247, CD274, CD28, CD300A, CD3D, CD3E, CD3G, CD4, CD5, CDC42, CEACAM1, CHUK, CORO1A, CSK, CTLA4, DNAJA3, DPP4, DUSP22, DUSP3, ELF1, ENAH, FADD, FAS, FOXN1, FOXP1, FOXP3, FYB1, FYN, GATA3, GPAM, GPAT2, GRB2, HHLA2, HLA-DPB1, HLA-DQA1, HLA-DQB1, HLA-DRA, HLA-DRB4, HLX, ICOS, ICOSLG, IKBKB, IKBKG, IL12A, IL12RB1, IL12RB2, IL18R1, IL2, IL23A, IL23R, IL27, IL27RA, IL4, IL4R, IL6, INPP5D, IRF1, IRF4, ITK, JAK3, KCNN4, LAT, LCK, LCP2, LEF1, LGALS1, LGALS3, LGALS8, LYN, MALT1, MAP3K7, MAP3K8, MAPK1, MAPKAP1, MLST8, MTOR, MYB, NCK1, NCKAP1L, NCOR2, NFKB1, NFKBIA, P2RX7, PAG1, PAK1, PAK2, PAK3, PAWR, PDCD1, PDCD1LG2, PDE4B, PDE4D, PDPK1, PHPT1, PIK3CA, PIK3CB, PIK3CD, PIK3CG, PIK3R1, PIK3R2, PLCG1, PLCG2, PMAIP1, PPP2R3C, PPP2R5C, PPP3CB, PRKCQ, PRKCZ, PRKD2, PRNP, PSEN1, PSEN2, PTEN, PTGER4, PTPN11, PTPN2, PTPN22, PTPN6, PTPRC, PTPRJ, RAC1, RAG1, RARA, RBCK1, RC3H1, RC3H2, RELA, RELB, RFTN1, RICTOR, RIPK2, RIPK3, RNF31, RORA, RORC, RPS27A, RPS6, SEMA4A, SIVA1, SKAP1, SLC39A3, SLC46A2, SOCS5, SPN, SPNS2, SRC, STAT5A, STAT5B, STAT6, STK11, STOML2, TAB2, TEC, TESPA1, TGFB2, THEMIS, THEMIS2, THY1, TMIGD2, TNFRSF13C, TNFRSF14, TNFRSF21, TNFRSF4, TNFSF13B, TNFSF14, TNFSF4, TRAF6, TRAT1, TSC22D3, TXK, UBA52, UBASH3A, UBB, UBC, UBE2N, VASP, VAV1, WAS, YES1, ZC3H8, ZFPM1, ZNF605
Column: pone.0142682.s007.docx-0-Symbol
Caption: curation for genes not expressed in T cells, 217 unique genes met these criteria (**S4 Table**)  Genes comprising the T-cell compartment.(DOCX)  Click here for additional data file

Paper: PMC4643970
